Paper: PMC3000686
Source: Rummagene, which extracts columns of genes from supplementary tables. Genes are given as human symbols even where the study used another organism, and not in the table's order.

Column: pharmaceuticals-03-02441.nxml--HDAC
Caption: on, as these classes of HDACs are currently being targeted in ongoing clinical trials (**Table 1**)  Class I/II and IV HDACs; cellular localization and cancer associationClass IHDAC1HDAC2HDAC3HDAC8Class IIaHDAC4HDAC5HDAC7HDAC9Class IIbHDAC6HDAC10Class IVHDAC11
Genes (11): HDAC6, HDAC5, HDAC3, HDAC2, HDAC10, HDAC11, HDAC1, HDAC9, HDAC4, HDAC7, HDAC8
